Source: Rummagene, which extracts columns of genes from supplementary tables. Genes are given as human symbols even where the study used another organism, and not in the table's order.

Genes (742): KCNJ5, PAX8, PPP1R14B, GPX2, NEFH, PPP1R3C, MSMB, PDIA2, KLHL14, HSD17B13, CLIC6, PCP4L1, H2AC8, NECAB1, SBSPON, SLC43A1, ANKRD34B, CLIP3, NKX2-3, WIF1, FOXQ1, BMP5, CLCA2, MAP1B, SPRR3, CD177, GNAL, PPP1R14A, HSPA6, FHL1, ACSL6, BICD1, PTGDS, IRAG1, PDLIM5, RPL22L1, CDX4, CNTFR, NELL2, PCDH7, FGFRL1, ANXA6, GATA3, TMEM45B, MSLN, ID1, LDB3, ACSF2, RAB7B, CFL2, FASN, KRT5, EPCAM, MAP3K20, SNAP25, SFRP4, ANO6, CRACR2B, MYLK, RASL12, TGM4, CST2, CHEK1, MYOF, CEND1, RAP1GAP, SERPINA1, MCC, TENT5B, KCNJ15, KRT4, PCP4, GATM, ADRA2A, SIM2, MAMDC2, MMP9, HEPH, CXCL17, PRKCA, UGT2B7, HOXB8, ADAMTS5, TDRD1, KCTD14, SCGB3A1, DUSP2, PAQR6, SLC19A1, SLC2A9, ARHGAP23, POPDC2, MIPEP, TRIM29, DNAH8, P2RX2, LRRC26, DAAM2, PLP2, COLEC12, PLA2G4A, H4C8, CRABP1, EFEMP1, RAB26, AMACR, CCDC8, NT5E, FUT3, DES, EDDM3A, FBP2, PLA2G7, SPINK1, JPH4, BANK1, SNCG, MMP26, HOXB7, FABP5, GJB1, RNASE12, SAMD12, MYL9, CA2, PADI3, SLC13A2, NKAIN1, GDPD1, PDE5A, NCS1, MSRB3, ANGPT1, RAB17, PDZRN4, PLLP, FN1, MARCKSL1, ASPHD1, S100B, TSPAN18, TPX2, HSPB8, RND3, VSNL1, COL9A2, KRT15, TMEM132A, OR51E2, P2RX1, HOXB2, ARHGEF26, CCK, TRIB1, SLCO2A1, LRFN1, DTNA, APOF, C1QL1, SMS, APOBEC3G, GLYATL3, MYZAP, CPAMD8, CARTPT, ABCC4, DUOX2, TWIST1, ALDH1A2, GPX3, WFDC1, FCGBP, ISYNA1, SMIM23, CRYGD, FGF10, ETV1, CAPG, CAVIN1, MZB1, PLN, CENPN, SULT2A1, TGFB1I1, ME1, HSD11B1, LAMB3, LGR6, HSPB3, DEFB132, PATE3, PDE7B, PARM1, NUP210, CYP4F8, PRKG1, FAXDC2, PLA2G4D, PLCZ1, ANXA9, CTF1, ADM2, ID4, LY6D, KIAA1210, CCDC69, ARFGEF3, TNS1, FZD8, DSC3, BIRC5, ERG, FAM110C, RGS11, KRTAP20-4, HPGD, FLNA, H4C5, ENPP3, SLITRK6, CAPN6, CCL18, TBX5, CLU, SMTN, PIP, BANF2, TPM1, SYCE1L, FOXB2, IAPP, HOXC4, SLC16A5, PGC, ADCY5, ZNF750, ITPR1, CHP2, CAMKK2, SDK1, SLC39A2, H2AC4, H2AC25, TES, EDN3, RAC3, EME2, FAM222A, APOC1, FRMD3, LIMS2, ELF5, SNPH, ITIH5, LMO3, EPHA2, FFAR2, SRMS, DNAJB5, ZNF185, ASS1, ADAM2, GPRC5B, ABCG2, SMPDL3B, CCN5, DEFB131A, SLC25A27, UBE2C, SFRP5, SLC26A6, PLA2G2A, SLITRK1, PYGM, AMOT, SEMG2, HSPB7, GLIS1, SLC34A2, MYH11, PENK, EFS, SLC7A5, PRSS1, PTGIS, IP6K3, B3GAT1, CCDC80, HSF4, SLPI, OR51E1, MRPL41, PYCR1, COL4A6, APOBEC3C, PODXL2, ATP1A2, TMEM184A, MAMLD1, JAZF1, UNC5B, CALD1, CA12, B4GALNT4, CACNA1D, ANXA13, LCN1, AVPI1, NDNF, GATA5, BHMT2, PAQR7, HES6, TMEM132C, PNMT, SLC18A2, STAC2, PGAP4, ASB2, ITGA2, TSLP, LPCAT2, CDK18, GLIS3, POU3F3, FBXO17, TPM2, PRAC1, NDRG2, KRT14, S100A16, GLYATL1, ST6GALNAC4, SRD5A2, C7, CHRDL1, FXYD6, GSTP1, AHNAK2, SLIT1, LRRN1, FLRT3, TNMD, SOWAHA, QPRT, THBS4, CST1, UBXN10, NEURL1B, ACSM1, SYNM, TBX2, STX19, FGF7, ZP3, SAMD5, CA14, ACTG2, SPINK13, SLIT3, NUDT8, PKIB, LUZP2, OLFM4, AFAP1L2, AQP2, SIX2, CSRP1, B3GNT9, ACOX2, GGT6, TBX4, DMD, AKR1B1, TLCD1, MPP2, CENPM, DUOX1, TMEM100, GNAZ, PLIN4, STAC, PGM5, RGS10, TBX10, SERPINA5, DUOXA1, KCNMB1, AGTR1, PRR16, LYVE1, HBB, OR51S1, STK26, RNF112, ROR2, PALM3, FOLR1, APOA2, MECOM, COL10A1, G0S2, MME, CLCA4, KLF5, MAP1A, HLA-DMB, PATE4, PRIMA1, MON1B, GJA1, KCNJ16, SCGB1A1, NXPH2, SH3RF1, EDIL3, CAVIN2, MUC15, KCNAB1, CDC20, KLK15, HOXB9, GCNT1, WWC3, FEV, CEACAM6, PTGES, BAIAP2L2, CLDN3, BNIPL, GPR149, GSTM1, CES1, CYP4F22, FRMD6, TGFBR3, UCN, MCCC2, RBFOX3, SORBS1, SBK1, PRPS2, TGM3, PTGS1, SPON2, FAM107A, SMR3B, UGT2B4, DDR2, CYP2J2, GSTM5, KCNJ3, CGREF1, MEIS2, EHD2, ATP6V1G3, SLC2A5, TGFB3, VSTM2L, CDC42EP3, COL17A1, FADS2, DNAJB4, AK5, ALB, RBPMS2, DNAH5, EMX2, DKK1, KCNC2, KLK12, PIK3C2G, TRPM4, CAV2, ARMCX1, FOXI1, CXCL13, MCF2, ZNF516, GJB5, PLEKHA2, SMIM22, CYSRT1, F5, H3C12, NSG1, RASL10B, OTX1, ACE, ARHGEF40, C1QTNF1, TIMP3, GC, HOXC5, ITGB6, TMEM114, PAQR8, TMEM35A, SVIL, SERPINB5, PRDM8, TMEM178A, B3GNT8, SPON1, NYNRIN, AIF1L, DLX1, OGN, GOLM1, TCEAL2, ARL4D, CYSLTR2, SMKR1, SOX15, PRR7, CPA6, EDNRA, RBP1, RALGAPA2, PATE1, BEND4, PHGR1, BOP1, DKK3, ACTC1, OPRPN, OR51D1, NEXN, KLK14, TNS4, PRICKLE2, TMSB15A, INMT, FNDC10, SLC26A3, ENTPD5, FAM167A, CRABP2, MESP1, NDP, NXPE4, TMEM238L, SFTPA2, CAPZA3, WFDC2, PI16, FGFR2, DYTN, SERPINA11, SPRR1A, KITLG, GDF15, TRIM36, KIT, TBX1, TFF3, MEX3A, KCNQ1, ATP1B1, VTCN1, PLBD1, CCND2, CAPNS2, ENTPD3, S100A6, ATP2B4, MYOCD, ADTRP, MXRA7, ITGA9, SOX14, GPR87, SMOC1, THRSP, SLC24A3, H3C10, HOXC6, CYP3A5, TRPM8, SLC45A2, ADRA1A, CFD, SPOCK3, AOX1, SERPINF2, SPINK2, JPH2, SPARCL1, TMC5, CLEC3A, AOC1, ANGPTL1, B3GNT6, PRR36, LRCH2, MATK, FOLH1, HOXD13, S100A14, H3C2, VCL, AGR3, KRT23, HES4, TINAGL1, CBLC, PDK4, TMEM238, IFI6, DUSP4, CES5A, KANK2, TP63, MASP1, KRT16, PTP4A3, SP6, MAL, SLC8A1, PALLD, ACTL10, CRISP1, KCNMA1, SLC14A1, ASPN, UNC5A, UPK1A, APLN, CLDN2, EDDM3B, EFHD1, COL2A1, APOE, RNF157, GAS1, EDNRB, CRYAB, CXCL14, MFSD2A, ZIC2, EEF1A2, KRT24, RET, CYP4B1, PRKCB, PLCL1, TMEM37, GJB3, ID3, SYNPO2, LPL, PATE2, ARHGEF38, HOXB6, COMP, SCGB1D4, ANO1, CPLX1, HOXB5, ARC, CPED1, DEFB129, CD38, RAPGEFL1, DNASE2B, DDIT4, SSTR1, RASL11B, TMEM252, TUBB2A, GSTM3, TMEM200B, EFNB1, FERMT2, DNAJB1, RAB9B, PTGS2, SPINT3, CTHRC1, PAEP, CDO1, ATOH1, CAV1, DPYSL3, TP53INP1, KRT13, LMOD1, DAPL1, DPT, CNTN1, RHPN1, HPN, BCHE, IQANK1, KCNJ8, HSPB6, TAGLN, ITGA5, GNAO1, GRXCR1, SCARA3, FHOD3, CASQ2, INAVA, NCAM1, SNAI2, NDRG4, HCAR2, LSAMP, TK1, CHST2, SP5, RNASE1, SMIM10, CNN1, LY6L, SMR3A, DBNDD1, NUDT10, SEMG1, MUC6, GMDS, MYBL2, GRIN3A, NPY, FLNC, SCGB2A1, TSPAN1, FOXF2, PPP1R12B, CST6, SST, CST4, PEX10, SLMAP, IER3, FGF6, CRISP3, KRT7, CRTAC1, ACTA2, ISG15
Column: 41598_2023_28475_MOESM2_ESM.xlsx-Sheet1-Supplementary_Table_S1_764_differentially_expressed_genes_in_PCa
Caption: samples and 51 normal samples, we obtained a total of 764 genes (Supplementary Table **S1**)  Supplementary Table S1

Genes (87): DES, CYSLTR2, APOBEC3C, KITLG, SLIT1, PTGS2, BMP5, CCL18, PLA2G2A, SSTR1, S100A16, PENK, TMSB15A, EDNRA, SEMG1, GDF15, TINAGL1, APLN, DUOX2, FGF10, DEFB131A, S100B, S100A14, ADM2, TGFBR3, EDN3, UCN, LCN1, PDIA2, SST, ALB, WFDC2, HSPA6, FGF7, BIRC5, CTF1, CCK, ANXA6, PRKCA, ABCC4, ANGPT1, CXCL13, NPY, HLA-DMB, IAPP, TSLP, CST4, TPM2, FGFR2, OGN, RBP1, DEFB132, AGTR1, FABP5, CHP2, PTGDS, NDP, APOBEC3G, CNTFR, PAEP, SCGB3A1, DUOX1, RAC3, SFTPA2, PRKCB, PGC, FGF6, CRABP1, CRABP2, CSRP1, DKK1, MASP1, DEFB129, MMP9, S100A6, ISG15, SLPI, TGFB3, FGFRL1, LGR6, COLEC12, CXCL14, CXCL17, EDNRB, CBLC, SEMG2, ANGPTL1
Column: 41598_2023_28475_MOESM3_ESM.xlsx-Sheet1-Supplementary_Table_S2_87_immune-related_differentially_expressed_genes_in_PCa
Caption: 1a. After querying the ImmPort database, among these differential genes, 87 genes (Supplementary Table **S2**)  Supplementary Table S2

Paper: PMC9922294
